Paper: PMC8619899
Source: Rummagene, which extracts columns of genes from supplementary tables. Genes are given as human symbols even where the study used another organism, and not in the table's order.

Column: jpm-11-01175.nxml--Model
Caption: variants were selected to influence GDM risk from the GWAS results, as listed in **Table 3**  The characteristics of the genetic variants included in the genetic variant-genetic variant interaction analysisPPM1KFGF2CDKAL1AHRPRKAG2PTPRDIL15RAPPP1R12AGPC6PTPRM
Genes (9): AHR, CDKAL1, FGF2, GPC6, PPM1K, PPP1R12A, PRKAG2, PTPRD, PTPRM
